Source: Rummagene, which extracts columns of genes from supplementary tables. Genes are given as human symbols even where the study used another organism, and not in the table's order.

Genes (6): B2M, CIITA, CYFIP1, LRRC15, NAALADL1, SLC25A30
Column: main.nxml--Gene
Caption: SNVs, which were either silent, within the 3ʹ UTR, or a heterozygote nonsense mutation (**Table 1**)  Somatic SNVs Identified Using MuTect2 with Allele Frequency ≥ 0.25 and Read Depth ≥ 10LRRC15NAALADL1SLC25A30CYFIP1B2MCIITA

Paper: PMC7160308
